Paper: PMC12557667
Source: Rummagene, which extracts columns of genes from supplementary tables. Genes are given as human symbols even where the study used another organism, and not in the table's order.

Column: jtd-17-09-7056.nxml-Table_1-mRNA
Genes (7): AKT3 ANTXR2 HTRA1 PDCD1LG2 SLC1A4 TIMP1 TLR2
